Paper: PMC5413950
Source: Rummagene, which extracts columns of genes from supplementary tables. Genes are given as human symbols even where the study used another organism, and not in the table's order.

Column: ncomms14662-s2.xlsx-Supplementary_Table_for_E16_to-Unnamed_1
Caption: Supplementary Data 1Candidate MRs for the E16.5 to D90 prostate organogenesis phenotypic transition
Genes (341): ZFP36L1 PEG3 MAPK1 ZFP92 TNFRSF1A MAX HMG20A GSX2 COMMD7 LIN54 MCM4 CDH1 NAB2 IFI16 MCM6 YBX2 NR3C1 HMOX1 IKZF4 MCM7 RPL6 BRCA2 NEDD8 SETD7 IRX6 TWIST2 ZBTB20 MEF2C DNM2 ZNF160 XBP1 ZBTB16 CENPU PREB TFAM ZNF18 FOSL1 SIM1 ISX ZMYM6 HAT1 ZEB2 BNC2 HMG20B ZBTB47 PPM1A ZNF628 CNOT6 VHL PSMC3 GCM2 ZNF804A ACAD8 DMRTA1 PDE8B HOXB13 MCM3 ACTL6A TIGD1 MSX2 SPDEF ATF4 ZCCHC7 CREB3L3 PDCD4 TCEA3 ZCCHC24 DNMT1 ZNF827 ABCG4 SUPT16H EDF1 GCFC2 KLF4 EAF2 TSHZ2 GRHL2 ZNF589 SUV39H1 CAND2 PPP2R1A SLC30A9 STAT1 SIGIRR ELL2 LITAF YWHAQ NFATC4 STAT6 TBL1XR1 LYL1 INHBA AFF3 CBX6 ZNF365 AR BRCA1 MAP2K1 PASK CRTC3 TLE3 ZFHX2 NKX3-1 ZSCAN16 CHAF1B RARG GLRX2 CHD2 BCOR ZNF780B HOXC8 PAWR CERS2 E2F8 PDX1 ZDHHC9 ZBTB7A MSRB2 ESRRG ONECUT2 ACVR1B SEC14L2 ZDHHC16 TRAFD1 TSPYL2 DNMT3B RIPK2 MORC4 ZDHHC7 GLIS2 SQSTM1 EAF1 TRIM27 ETV5 RREB1 ZNF367 DNMT3A CREB3 PIAS2 CHMP1A BCL11B TBX6 BCL9L JDP2 IL16 SMARCD3 NFIA CENPK HELLS WWP1 ZNF346 ELK4 ZNF532 CERS4 TGFB1 MED16 VPS25 HOXA13 AEBP1 NPM1 DPF1 PPARA HABP4 VDR AGO1 BNC1 TCEANC2 SREBF2 POLR2A ZFR2 TAF1L PNRC2 ENG LDB2 RUNX1T1 ESRRB TGFBRAP1 GAS7 ZNF761 HNF1B PCBD1 PRRX2 TCF7L1 PRDM8 MCM2 ISL2 ZNF837 ZMIZ1 CREB3L2 TLX1 CDYL KHDRBS3 MAGED1 TONSL ARID1A PAX7 ZC3H13 PRDM7 NR1D1 TTF2 ZNF217 TFB2M IGF2 MEN1 RAB18 KLF15 MEIS2 HNF4A DMRTA2 ZNF615 CCNA2 SREBF1 YEATS4 TMPO CENPF NDUFA13 KDM4B DMRTC1 CRY1 ZNF607 SATB1 ZNF165 MYSM1 KLF3 FOXA1 NFATC3 NELFE NR2F1 KAT5 TLE1 SCYL1 DMRTC1B ZBTB10 RBM15 NMRAL1 PMF1 FOXM1 ALX4 PRRX1 CALR LANCL2 ZNF808 HNF1A TCF25 MAMLD1 GLI3 FRY PHTF2 TRIM24 MOV10 ZHX2 ATP8B1 PNRC1 DNMT3L EBF4 E2F1 HBP1 ASCC2 EPAS1 GLI2 ZNF136 TUT7 ZNF451 ELP5 APBB1 ZNF24 NEO1 TLR4 GRIN1 TIGD2 TCEAL7 KDM2B BMP4 RBPJL CSRNP3 BLM HIC1 CUX2 RORA DLX4 UHRF1 MAPK15 ZFHX3 MLLT10 HDAC7 TRIP13 CERS3 PCGF5 CBX8 SCRT1 TBPL2 ASXL3 TSC22D3 MED23 HIPK3 TDP2 ZNF248 POLR2K MYBL2 MAZ ISL1 SMARCAD1 HSBP1 MYRF HIPK2 SND1 PAX2 ZDHHC5 NFKBIB TIMELESS ZFAND3 CREB3L4 CRYM SCAND1 ANKZF1 IRAK1BP1 HR SMAD9 GTF2IRD2B MYBL1 INSM2 OTX2 ATF6B NRK GLIS3 PTOV1 ZMYND12 BCL11A WWTR1 PTTG1 STAT5A CBX3 CHD9 TCF21 VAV1 BRIP1 GBX2 ASF1B ZNF423 E2F7 TGFB1I1
